Paper: PMC10798777
Source: Rummagene, which extracts columns of genes from supplementary tables. Genes are given as human symbols even where the study used another organism, and not in the table's order.

Column: medi-103-e37001.nxml-Table_2-Antibody
Genes (7): CDKN2A CDX2 KRT7 MLH1 MSH2 MSH6 PMS2
